Source: Rummagene, which extracts columns of genes from supplementary tables. Genes are given as human symbols even where the study used another organism, and not in the table's order.

Genes (41): SMARCA2, FLT4, CACNA1C, ADAMTS10, SMYD3, SLC7A5, PTPRD, SULT1A1, COL8A2, RTN4R, CTNNA3, ERBB4, FOXC1, TBX1, NFATC1, GNA11, WWOX, TUSC3, CES1, ECEL1, SNTG1, WDR36, CDH13, KCNJ6, BICRA, KANSL1, ATP13A4, EYA1, IL4R, GALNT18, PRKG1, PRKN, CYP2D6, MSR1, CCDC50, ATG7, SLC1A1, HLA-DQA1, FOXA1, CSMD1, RHD
Column: 12863_2015_184_MOESM1_ESM.docx-2-Contained_genes

Genes (11): NPHP1, CYP2D6, CTNNA3, TUSC3, ADAMTS10, PTPRD, ATG7, ATP13A4, MSR1, PRKN, SLC1A1
Column: 12863_2015_184_MOESM1_ESM.docx-3-Gene

Paper: PMC4382929
